Paper: PMC4838343 (part 1 of 3)
Gene lists read by software from the paper's tables and supplementary files (Rummagene). Names were converted to human gene symbols, whatever the organism studied; row order is not kept.

Column: supp_gkv1380_nar-01667-f-2015-File015.xlsx-Sheet1-Current_study
Caption: SUPPLEMENTARY DATA
Genes (1713): AAK1, AARS1, AASS, ABAT, ABCA5, ABCC5, ABHD14B, ABHD18, ABHD5, ABL2, ABTB1, ACBD3, ACBD5, ACD, ACO1, ACOT1, ACSF3, ACSL4, ACSS1, ACTB, ACTG1, ACTN1, ACTN2, ACTR10, ACTR8, ACYP1, ADAM17, ADAM23, ADAMTS1, ADAMTS20, ADAMTS8, ADAMTSL3, ADAMTSL5, ADCK2, ADCY3, ADD3, ADM, ADNP, ADRA2A, ADRA2B, ADRM1, AFDN, AGAP1, AGO3, AHR, AJUBA, AK8, AKAP7, AKR1A1, AKTIP, ALDOA, ALG14, ALOX5, ALS2CL, AMBRA1, AMDHD2, AMER1, AMIGO2, AMMECR1L, AMN1, AMOT, AMOTL1, ANAPC5, ANKDD1A, ANKLE2, ANKRD16, ANKRD28, ANKRD50, ANKRD52, ANP32B, ANXA5, AP5M1, APBA1, APBA3, APBB2, APH1B, APLN, APOLD1, AQP4, ARAP1, ARAP2, AREL1, ARFGAP1, ARFRP1, ARHGAP10, ARHGAP20, ARHGAP6, ARHGEF10, ARHGEF12, ARHGEF39, ARID3A, ARIH1, ARK2N, ARMCX4, ARPC2, ARRDC2, ARSG, ASB1, ASB6, ASB7, ASF1A, ASH1L, ASIC2, ASPHD2, ASPNAT, ASTN2, ATAD2, ATF3, ATF4, ATF7IP, ATG13, ATG14, ATG2A, ATG4B, ATG4C, ATG7, ATL2, ATN1, ATP11A, ATP11B, ATP13A1, ATP13A2, ATP5F1E, ATP5MK, ATP5PD, ATP5PF, ATP6AP1, ATP6V0D1, ATPAF2, ATPSCKMT, ATR, ATRIP, ATXN7L1, B3GNT4, B4GALNT3, B4GALNT4, B4GALT1, B4GALT5, B4GALT7, BACE1, BAHD1, BAIAP2L1, BAP1, BARHL2, BARX2, BATF3, BAZ1B, BAZ2A, BAZ2B, BCAP31, BCL11B, BCL2, BCL2L11, BCL9, BCOR, BFSP1, BHLHE40, BLMH, BMF, BMP1, BMP2K, BMP7, BMPR1A, BMPR1B, BNC2, BPTF, BROX, BRPF3, BRWD1, BTAF1, BTBD7, BTN2A1, BTRC, BUB3, C15orf40, C18orf32, C19orf12, C19orf47, C1orf115, C1orf21, C2CD4A, C2CD5, C2orf42, C5orf15, C5orf22, C5orf52, C5orf63, C6orf118, C6orf89, CA2, CAAP1, CABLES1, CABP7, CACNA2D1, CALCOCO1, CALD1, CALU, CAMKK1, CAMSAP2, CAMSAP3, CAPN7, CAPRIN1, CAPZA2, CARD19, CASK, CASKIN1, CASZ1, CAV1, CAVIN1, CBLN2, CBX3, CBX6, CBX7, CCDC163, CCDC174, CCDC25, CCDC6, CCDC77, CCDC85C, CCDC86, CCDC88A, CCND2, CCNE1, CCNE2, CCNG2, CCNI, CCNK, CCNY, CCSER1, CD276, CD2AP, CD55, CDC42, CDC42BPB, CDC42EP4, CDC42SE1, CDC45, CDCA4, CDCA5, CDCA7, CDCA7L, CDH11, CDH2, CDH24, CDIP1, CDK12, CDK13, CDK4, CDK5R2, CDKN1A, CDKN2AIP, CDR2, CDV3, CDYL, CDYL2, CEBPG, CELF1, CELF3, CEND1, CENPV, CEP131, CEP192, CEP250, CEP57, CEP76, CEPT1, CERCAM, CERS6, CFAP20, CFAP36, CFAP97, CGGBP1, CHAC1, CHAF1A, CHCHD7, CHD5, CHD9, CHDH, CHLSN, CHMP4C, CHP1, CHST14, CHSY1, CIBAR1, CILK1, CIP2A, CIPC, CITED2, CKAP2L, CKAP5, CLCC1, CLCN3, CLCN7, CLOCK, CLPTM1L, CLUH, CMTR1, CNIH1, CNIH3, CNN3, CNNM3, CNOT11, CNOT6, CNOT6L, CNOT9, CNTN1, CNTNAP2, CNTNAP5, COA7, COG8, COL24A1, COL2A1, COMMD2, COPB1, COPS3, COQ10B, COQ8A, CPAP, CPEB2, CPLANE2, CPNE8, CPSF6, CREB3, CREBRF, CRLF3, CRLS1, CRTC2, CRY1, CSAD, CSNK2A2, CSRNP2, CSRP2, CSTB, CTBP1, CTDP1, CTNNB1, CTNNBIP1, CTSC, CTTNBP2, CUEDC1, CUL1, CUL4A, CXXC5, CYB561, CYB5A, CYLD, CYP1B1, CYP24A1, CYP2U1, CYP46A1, CYP4F12, CYP4F3, CYREN, DAPK1, DAZAP1, DBI, DBNDD1, DBNDD2, DCAF11, DCAF17, DCHS2, DCK, DCLRE1B, DCUN1D4, DDIT4, DDX20, DDX23, DDX50, DDX55, DDX6, DEK, DENND1A, DENND4C, DENND5A, DFFB, DGCR2, DGCR8, DGLUCY, DHCR7, DHFR2, DHX30, DHX33, DHX38, DIDO1, DIP2B, DIPK1B, DIPK2A, DIRAS2, DIS3L, DLAT, DLGAP1, DLGAP4, DLX6, DMRT3, DNAJB14, DNAJC17, DNAJC27, DNLZ, DNM1, DNMBP, DNPH1, DOCK11, DOCK4, DOCK5, DOK6, DOT1L, DPH1, DPY19L2, DPY19L3, DPYSL2, DR1, DRAP1, DRG1, DSC3, DSP, DTNA, DTYMK, DUSP1, DUSP10, DUSP7, DVL2, DYRK1A, DZIP1L, E2F3, E2F6, E2F8, EBAG9, ECSIT, EDEM1, EEIG2, EFEMP2, EFNA1, EFNB2, EGR2, EHBP1, EIF1B, EIF2S3, EIF4A2, EIF4E2, EIF4EBP1, EIF4H, EIF6, ELF2, ELK3, ELOVL6, ELP1, EMC10, EMD, EME2, EML1, EML3, EN2, ENC1, ENTPD5, ENTREP3, EPB41, EPB41L5, EPC1, EPHA5, EPHB3, EPOR, ERBB3, ERC2, ERCC1, ERCC6L2, ERFE, ERO1A, ESR2, ESYT1, ETNK2, ETV4, ETV6, EXOC6B, EYA1, EZH2, F3, FADS1, FAF1, FAHD2B, FAM120A, FAM120B, FAM131A, FAM151B, FAM161A, FAM162A, FAM167A, FAM169A, FAM217B, FAM222A, FAM241A, FAM43A, FAM8A1, FANCC, FAR1, FAS, FASN, FAT1, FBF1, FBN2, FBXL14, FBXO10, FBXO24, FBXO32, FBXO38, FBXO46, FBXO7, FCHO2, FCHSD2, FERMT2, FEZF1, FEZF2, FGF13, FGF2, FGF5, FHIT, FIBCD1, FICD, FIZ1, FKBP4, FKBP5, FKBP9, FKBPL, FLAD1, FLII, FLT1, FLYWCH1, FNDC3A, FNIP2, FOSL2, FOXF1, FOXJ3, FRAS1, FREM2, FRMD5, FRMPD1, FSD1, FZD1, FZD10, G3BP2, GAA, GAB1, GABPB1, GADD45B, GALNS, GALNT16, GALNT2, GAPDH, GAPVD1, GAS1, GAS2L1, GATAD2B, GATD3, GCFC2, GCHFR, GCLC, GCNT1, GCSH, GDAP1L1, GEMIN5, GFER, GGCT, GGPS1, GHDC, GINS2, GINS3, GK, GLB1, GLUL, GM2A, GMDS, GMFB, GMNN, GNA13, GNAI1, GNAO1, GNAQ, GNAS, GNB1, GNB2, GNS, GOLGA7, GOLIM4, GOLM2, GPAT4, GPBP1L1, GPR108, GPR158, GPRASP1, GPT2, GPX1, GPX4, GRB10, GRK6, GRM8, GRN, GSPT1, GSX1, GTF2A2, GTF2IRD1, GUCD1, GUCY1A1, GXYLT1, GYG1, H3-3A, HABP4, HAGH, HAND2, HAPSTR1, HAUS3, HAUS6, HDAC9, HECTD1, HECTD2, HINT3, HIPK3, HIRIP3, HIVEP1, HMG20B, HMGA1, HMGB2, HMX3, HNRNPF, HNRNPUL2, HOMEZ, HOXA5, HOXA7, HOXB9, HOXC10, HOXD8, HPD, HPS1, HRH3, HRK, HSP90AB1, HSPE1, HTATSF1, HYPK, IBA57, ID4, IDH3A, IDI1, IFT22, IFT52, IGF1R, IGF2BP1, IL12A, IL1R1, IL6ST, ILF3, IMPDH1, ING5, INO80, INSM1, INTS10, INTS3, INTS9, INVS, IPO9, IQCE, IREB2, IRF2, IRF2BPL, IRF9, IRS1, IRX3, IRX5, ISCA2, ISM1, ISOC1, ITGA9, ITGB1, ITPR2, ITPRID2, ITPRIPL2, ITSN1, JADE1, JARID2, JMJD6, JOSD1, JUND, KANSL1, KARS1, KATNAL1, KAZALD1, KCNC4, KCNF1, KCNG1, KCNG3, KCNH1, KCNH2, KCNIP3, KCNJ3, KCNJ4, KCNJ6, KCNK1, KCNK3, KCNS2, KCNS3, KCTD1, KCTD15, KCTD3, KCTD5, KCTD9, KDF1, KDM1A, KDM4B, KDM5B, KDSR, KEAP1, KIAA0040, KIAA0232, KIF1B, KIF21A, KIF27, KIF2A, KIF5C, KIZ, KLC1, KLF11, KLF12, KLF13, KLF6, KLHDC3, KLHDC8B, KLHL20, KLHL21, KLHL32, KMT2A, KMT2B, KMT2C, KMT5B, KPNB1, KRAS, KRT19, LAMP1, LARGE1, LARP1B, LARP4B, LARP6, LBX1, LCLAT1, LCOR, LCORL, LDB1, LEF1, LEKR1, LENG8, LGI2, LIFR, LIG1, LIMCH1, LIN7C, LIPT1, LMNA, LMO4, LMX1B, LNPEP, LONRF1, LOXL4, LPAR2, LPCAT3, LPCAT4, LRBA, LRCH1, LRIG3, LRP12, LRP6, LRRC1, LRRC27, LRRC28, LRRC32, LRRC4, LRRC40, LRRN2, LSM6, LSR, LY6E, LY6K, LYRM9, LYSMD1, LYSMD3, MAEA, MAFB, MAFG, MAGED2, MAN1C1, MANEAL, MAP3K10, MAP6D1, MAPK4, MAPKAPK3, MAPT, MARCHF4, MARF1, MAST1, MAST4, MAT2A, MAT2B, MATCAP2, MAZ, MBD3, MBD6, MCF2L, MCM4, MCM6, MCM7, MCRIP2, MDM2, MDM4, MECOM, MED1, MED14, MED17, MED26, MED6, MED7, MEF2A, MEF2C, MEF2D, MEGF10, MEGF9, MEIS2, METRNL, METTL15, METTL21A, METTL8, MEX3C, MFAP2, MFAP3L, MGAT1, MGLL, MGRN1, MICAL1, MICU1, MIDEAS, MIEF2, MIEN1, MIER3, MINDY3, MITF, MKX, MLXIP, MMGT1, MNT, MNX1, MPC1, MPC2, MPHOSPH10, MPLKIP, MRPL27, MRPS18C, MRTFB, MSANTD3, MSANTD4, MSH6, MSL1, MSRB2, MSX1, MTAP, MTCL2, MTERF1, MTF2, MTFR1L, MTHFD1L, MTMR1, MTMR6, MTNR1A, MUTYH, MXI1, MYB, MYC, MYL12B, MYO1A, MYO1D, MYO3A, N4BP3, NAA10, NAB1, NACC1, NADK2, NAF1, NAMPT, NAP1L4, NAPA, NBR1, NCAM1, NCAPD2, NCBP2, NCOA5, NCOR1, NDC1, NDRG1, NDRG2, NDST3, NDUFAF4, NDUFB10, NDUFB2, NDUFS1, NDUFV2, NECTIN3, NEDD4L, NEFH, NEGR1, NEK10, NELL2, NEMP1, NETO2, NEU3, NFAT5, NFATC3, NFATC4, NFE2L1, NFIA, NFIB, NFKB2, NFKBIA, NFYB, NGFR, NIN, NINJ1, NKD2, NKIRAS2, NKX2-1, NLGN1, NLK, NLRP14, NME2, NMU, NOL3, NOLC1, NOP56, NOP58, NOTUM, NOVA1, NPHP4, NPTX1, NPTX2, NR1D2, NR2F1, NR2F6, NR3C1, NR3C2, NR4A1, NR6A1, NRBP1, NREP, NRIP1, NRP1, NRSN1, NSD3, NT5C2, NTN1, NTRK1, NUDT11, NUDT15, NUDT4, NUP214, NUTF2, NVL, NXNL2, NXT1, OAT, OCRL, ODC1, ODF2, ODF2L, OGDH, OGDHL, OGG1, OLIG2, ORMDL1, OSBPL2, OTUB2, OTUD1, OTUD4, OXLD1, P4HA2, P4HTM, PACRGL, PACSIN2, PAFAH1B1, PAICS, PAIP2, PAK2, PAK5, PALB2, PALD1, PAM, PAN2, PAN3, PANX1, PAPSS2, PAQR3, PAQR8, PARD6B, PARM1, PARN, PAX2, PCBD1, PCBD2, PCBP2, PCDH10, PCDH7, PCDH9, PCF11, PCLAF, PCMT1, PCNP, PCNT, PCNX4, PCSK2, PCYT2, PDE3A, PDE4A, PDE4D, PDE6D, PDE8A, PDGFA, PDGFC, PDHB, PDK2, PDP2, PDPN, PDZD8, PEBP1, PELI2, PES1, PEX19, PFKP, PGAP1, PGBD1, PGBD5, PGCKA1, PGGHG, PGK1, PGRMC1, PHC2, PHF10, PHF21A, PHF21B, PHF8, PHIP, PHKA2, PHLDA1, PHLDB2, PHOSPHO2, PHTF2, PIAS3, PID1, PIEZO1, PIK3R1, PIK3R3, PIKFYVE, PIMREG, PIP5K1C, PISD, PITHD1, PKD1, PKM, PKN1, PKNOX2, PKP4, PLA2G15, PLAC8, PLCG1, PLEKHA3, PLEKHA5, PLEKHF1, PLEKHG5, PLEKHJ1, PLEKHM3, PLLP, PLXNA2, PLXNA3, PLXNB2, PMEPA1, PNKD, PNO1, PNRC2, PODXL2, POGZ, POLA1, POLD2, POLDIP2, POLE, POLR1D, POLR2H, POLR3F, POLR3H, POMP, POU2F1, PPA2, PPARGC1B, PPFIA2, PPIA, PPID, PPIF, PPIL2, PPM1K, PPP1CB, PPP1R11, PPP1R12C, PPP1R1A, PPP1R35, PPP1R37, PPP1R9B, PPP2CA, PPP2R5A, PPP3CB, PPP4C, PPP6R3, PRAF2, PRDM10, PRDM11, PRDM15, PRDM2, PRICKLE1, PRIM1, PRIMPOL, PRKAA2, PRKAR1A, PRKCG, PRKCSH, PROSER1, PRPF4, PRPF40A, PRR14, PRSS27, PSKH1, PSMB6, PSMD11, PSMD3, PSME1, PSME2, PTCHD1, PTDSS1, PTGFRN, PTGS2, PTMA, PTP4A2, PTPDC1, PTPN14, PTPN18, PTPRG, PTPRK, PUF60, PXK, PYCR1, PYGL, QRFPR, QSER1, RAB10, RAB11FIP1, RAB11FIP2, RAB29, RAB35, RAB3D, RAB3IP, RAB8A, RAB9A, RABEP1, RAC1, RAD23B, RAD51AP2, RAD51C, RAD54L, RAI14, RALB, RALBP1, RALGPS1, RANBP2, RANGAP1, RAP1GAP, RAPGEF6, RASA1, RASA3, RASGEF1B, RASGRP1, RASSF6, RB1, RBFOX2, RBL2, RBM5, RBM6, RBPJ, RCAN1, RCC1, RCHY1, RCN1, RCOR1, RCOR3, RDH10, RDX, RECQL4, REPIN1, REXO4, RFX3, RGMA, RGS20, RGS3, RGS9, RHBDD2, RHBDF1, RHBDL3, RHEB, RHOBTB3, RHOC, RHOF, RHOG, RHOQ, RHOT2, RICTOR, RIF1, RITA1, RMC1, RND2, RNF11, RNF122, RNF128, RNF139, RNF182, RNF187, RNF19A, RNF207, RNF216, RNF34, RNF4, RNF7, RNFT2, RNPEPL1, RNPS1, RP9, RPIA, RPL15, RPL22, RPL23A, RPL24, RPL35, RPRD2, RPS17, RPS19BP1, RRN3, RRP8, RRP9, RSF1, RSPO2, RSPRY1, RTL5, RTN4, RTN4IP1, RTN4RL1, RTTN, RUFY1, RUMY2, RUNDC3B, RUNX1, RUNX1T1, RUSC1, RUVBL1, RXFP4, RYK, SACK1G, SACS, SALL1, SAMD1, SAMD10, SAMD11, SAMD4B, SAMD5, SAMTOR, SAP130, SART1, SASS6, SAT1, SCARF2, SCD, SCN8A, SCN9A, SCNN1G, SCO2, SCOC, SCUBE1, SCUBE3, SDC1, SDK1, SEC14L1, SEC22A, SEC61A1, SECISBP2, SEMA4F, SEMA6D, SEPHS1, SEPTIN6, SEPTIN7, SEPTIN8, SERBP1, SERPINB6, SERPING1, SERPINH1, SERTAD3, SETDB2, SF3B6, SFRP1, SFXN2, SFXN5, SGK1, SGMS1, SGPP1, SGPP2, SGSH, SH3BGRL2, SH3BP5, SH3GL1, SH3RF1, SH3YL1, SHQ1, SIDT2, SIK1, SIK2, SINHCAF, SIRT1, SIX1, SIX5, SKI, SKIDA1, SKIL, SLBP, SLC10A7, SLC12A2, SLC12A9, SLC16A3, SLC16A7, SLC19A1, SLC1A5, SLC20A1, SLC22A4, SLC22A5, SLC25A13, SLC25A17, SLC25A28, SLC25A29, SLC25A3, SLC27A4, SLC2A4, SLC30A1, SLC30A4, SLC35B2, SLC35E4, SLC35F5, SLC36A4, SLC37A4, SLC39A8, SLC3A2, SLC40A1, SLC44A1, SLC45A1, SLC4A11, SLC68A1, SLC71A2, SLC7A1, SLC7A6, SLC9D1, SLCO4A1, SLFN11, SLFN12, SLIT2, SLITRK3, SLITRK5, SMAD3, SMAD6, SMAP2, SMARCD1, SMARCD3, SMC3, SMIM13, SMIM14, SMIM19, SMOC1, SNAI1, SNAI2, SNN, SNRPA1, SNX13, SNX22, SNX25, SNX32, SOCS2, SOCS3, SOCS6, SOD2, SOS1, SOX12, SP3, SP7, SPA17, SPAG9, SPART, SPATA7, SPHK1, SPPL2A, SPRED2, SPRY2, SPSB1, SPSB4, SPTBN1, SREBF1, SRF, SRM, SRP9, SRSF1, SSBP2, SSX2IP, ST3GAL1, ST6GALNAC6, STARD4, STAT3, STEAP3, STIM1, STIM2, STK10, STK3, STK32C, STRADB, STRBP, STRN, STUM, STX11, STX16, STX18, STXBP3, SUB1, SUFU, SUMO2, SUN1, SURF6, SVIL, SYBU, SYNGR2, SYNM, SYNPO2, SYT10, SYT12, SYT14, TAB2, TACC1, TAF2, TAF3, TAF5, TAF5L, TALDO1, TANGO2, TAPT1, TATDN1, TBC1D10B, TBC1D14, TBC1D16, TBC1D22A, TBC1D4, TBC1D8, TBL1XR1, TBL3, TBP, TBX2, TBX6, TCF12, TCF7, TCP11L1, TCP11L2, TDP1, TDP2, TEAD4, TEDC1, TEF, TEFM, TENT4A, TENT5A, TENT5C, TESC, TESMIN, TET1, TEX22, TEX264, TGFBR1, TGFBR3, TGFBRAP1, THAP11, THAP2, THAP4, THNSL1, THOC5, THRB, THSD7A, TIAL1, TIMM22, TIMMDC1, TIPE1, TLCD1, TLCD3A, TLCD5, TLK2, TMBIM4, TMED2, TMED5, TMEFF2, TMEM120A, TMEM129, TMEM131L, TMEM167A, TMEM170B, TMEM243, TMEM245, TMEM37, TMEM39A, TMEM41A, TMEM54, TMOD3, TMTC4, TNC, TNFAIP8, TNFRSF10B, TNFRSF11B, TNKS, TNRC18, TOMM20L, TOMM6, TOR2A, TOX, TOX3, TOX4, TPBG, TPD52, TPM2, TPPP, TPRA1, TPT1, TRA2A, TRAFD1, TRAPPC8, TRAPPC9, TRIB1, TRIB3, TRIM11, TRIM2, TRIM24, TRIM27, TRIM36, TRIP12, TRIR, TRPA1, TRPM7, TRPS1, TSC22D1, TSGA10, TSHZ3, TSN, TSPAN10, TSPAN14, TST, TTC14, TTC21B, TTC23L, TTC28, TTF2, TTLL7, TUBA1C, TUBA8, TUBGCP6, TUFM, TULP3, TUT7, TWSG1, TXN, TXN2, TXNDC17, TYK2, TYMS, U2SURP, UBAC1, UBAP2L, UBE2Q1, UBE3A, UBE4B, UBP1, UBR5, UBTF, UBXN2A, UBXN6, UBXN7, UCK1, UFD1, UGDH, UGP2, UGT8, UPF2, UQCC6, UQCRC2, USE1, USF1, USP1, USP12, USP22, USP25, USP30, USP32, USP39, USP43, USP5, USP7, USP9X, VAPA, VCAN, VCP, VDAC2, VEGFC, VIRMA, VOPP1, VPS13C, VPS13D, VPS26A, VPS26C, VPS4A, VSNL1, VWA7, VWC2, WASHC2C, WASL, WDFY1, WDFY2, WDPCP, WDR19, WDR41, WDR54, WDR76, WDR90, WDSUB1, WIPF3, WIZ, WNT7B, WNT9A, WRAP53, WTAP, WWC1, WWP1, XKR6, XKR8, XPO1, XPO7, XPOT, XRN2, YAF2, YAP1, YBX1, YIPF3, YJU2B, YTHDF2, YWHAH, YWHAZ, ZBTB10, ZBTB11, ZBTB22, ZBTB25, ZBTB5, ZC3H12A, ZCCHC4, ZDHHC17, ZDHHC2, ZDHHC23, ZFAND4, ZFAND6, ZFHX4, ZFP36L2, ZFTRAF1, ZFX, ZMAT5, ZMIZ2, ZMPSTE24, ZMYM3, ZMYM5, ZNF141, ZNF212, ZNF221, ZNF254, ZNF276, ZNF287, ZNF296, ZNF3, ZNF354A, ZNF354C, ZNF367, ZNF394, ZNF410, ZNF438, ZNF451, ZNF48, ZNF507, ZNF513, ZNF566, ZNF580, ZNF629, ZNF639, ZNF655, ZNF667, ZNF678, ZNF703, ZNF768, ZNF775, ZNF786, ZNRF3, ZSCAN12, ZSWIM4, ZSWIM6, ZSWIM7, ZYX

Column: supp_gkv1380_nar-01667-f-2015-File015.xlsx-Sheet1-Common_promoter_binding
Caption: SUPPLEMENTARY DATA
Genes (576): ABHD14B, ABHD5, ABL2, ABTB1, ACBD3, ACBD5, ACO1, ACSL4, ACTN1, ADAM17, ADAMTS1, ADAMTSL3, ADAMTSL5, ADD3, AFDN, AGAP1, AHR, AKR1A1, ALDOA, ALG14, AMBRA1, AMMECR1L, AMN1, ANAPC5, ANKRD16, ANKRD28, ANKRD50, ANP32B, ANXA5, APBA1, APBB2, APH1B, ARHGAP10, ARHGEF10, ARID3A, ARIH1, ARPC2, ASB1, ASB6, ASF1A, ATAD2, ATF3, ATL2, ATP11B, ATP5F1E, ATP6AP1, ATR, ATXN7L1, B4GALT1, B4GALT5, B4GALT7, BAIAP2L1, BAZ1B, BCAP31, BLMH, BMF, BMP2K, BNC2, BPTF, BRPF3, C1orf21, CALCOCO1, CAMKK1, CAPZA2, CASZ1, CAVIN1, CCDC88A, CCNE2, CDC42, CDC42BPB, CDC42EP4, CDC42SE1, CDCA4, CDCA7, CDH2, CDK4, CDKN1A, CDKN2AIP, CDV3, CDYL, CEBPG, CELF1, CEP192, CEP250, CERCAM, CGGBP1, CHAC1, CHCHD7, CHLSN, CHST14, CHSY1, CITED2, CLCC1, CLOCK, CNN3, CNNM3, CNOT6, CNOT6L, COMMD2, CPEB2, CPSF6, CRLF3, CSNK2A2, CSRP2, CSTB, CTBP1, CTDP1, CTNNB1, CTNNBIP1, CXXC5, CYLD, CYP46A1, DCAF17, DDX20, DDX55, DENND4C, DFFB, DGCR8, DHFR2, DIDO1, DIPK2A, DNAJC17, DNLZ, DOCK11, DOCK5, DOT1L, DPH1, DPYSL2, DR1, DRAP1, DUSP1, DUSP7, DVL2, DYRK1A, E2F3, E2F8, EDEM1, EFEMP2, EFNA1, EFNB2, EGR2, EHBP1, EIF4A2, EIF4E2, EIF4EBP1, ELP1, EPHB3, ERBB3, ESYT1, ETNK2, EXOC6B, EZH2, F3, FAF1, FAM8A1, FAR1, FAS, FBXO38, FCHO2, FERMT2, FIZ1, FKBP5, FKBP9, FLII, FLT1, FLYWCH1, FNIP2, FOSL2, GALNT2, GAS1, GAS2L1, GATD3, GCSH, GFER, GINS2, GINS3, GM2A, GMFB, GMNN, GNAO1, GNAS, GNB1, GNB2, GNS, GOLM2, GPAT4, GPT2, GPX1, GRK6, GRN, GSPT1, GTF2A2, GTF2IRD1, GXYLT1, HAPSTR1, HIPK3, HIVEP1, HMG20B, HMGB2, HNRNPF, HNRNPUL2, HOXA5, HPS1, HSP90AB1, HTATSF1, IDI1, IFT52, IGF1R, IGF2BP1, IL1R1, ILF3, IMPDH1, ING5, INO80, INTS9, IRS1, IRX3, ITGB1, ITPRID2, ITPRIPL2, ITSN1, JARID2, JOSD1, KCNJ4, KCTD5, KDM4B, KDM5B, KEAP1, KIAA0232, KIF1B, KIF21A, KIF5C, KLF11, KLHL20, KLHL21, KPNB1, KRAS, KRT19, LAMP1, LARP1B, LARP4B, LCLAT1, LCORL, LDB1, LENG8, LIFR, LIG1, LIPT1, LMO4, LNPEP, LOXL4, LRP12, LRRC1, MAN1C1, MAT2A, MAT2B, MBD6, MCM6, MCM7, MCRIP2, MDM2, MED26, MED6, MEF2A, MEF2D, MEGF9, METRNL, MEX3C, MFAP3L, MGAT1, MMGT1, MNT, MPHOSPH10, MRPS18C, MSH6, MSL1, MTF2, MTHFD1L, MXI1, NACC1, NAF1, NAMPT, NCAM1, NCAPD2, NCOA5, NCOR1, NDRG1, NDUFAF4, NDUFV2, NECTIN3, NEDD4L, NEMP1, NFAT5, NFE2L1, NFKB2, NFKBIA, NFYB, NIN, NINJ1, NOLC1, NR1D2, NR2F6, NR4A1, NR6A1, NRBP1, NRIP1, NTN1, NVL, NXT1, OGDH, OGG1, OSBPL2, OTUD4, PACSIN2, PAFAH1B1, PAICS, PAIP2, PAK2, PAQR3, PARN, PCBP2, PCNP, PCYT2, PDE8A, PDHB, PDP2, PFKP, PGAP1, PGBD5, PGGHG, PGK1, PGRMC1, PHF21B, PHLDB2, PIAS3, PIK3R1, PIKFYVE, PIMREG, PIP5K1C, PISD, PKM, PLEKHF1, PLXNA2, PLXNB2, PNKD, POGZ, POLA1, POLD2, POLR1D, POLR3H, POMP, POU2F1, PPIF, PPP1CB, PPP1R11, PPP1R35, PPP2CA, PPP3CB, PPP4C, PRAF2, PRDM15, PRICKLE1, PSMB6, PTP4A2, PTPN14, RAB10, RAB11FIP1, RAB11FIP2, RAB3D, RAB8A, RAC1, RALB, RALBP1, RALGPS1, RANBP2, RANGAP1, RAPGEF6, RASA1, RB1, RBFOX2, RBL2, RBM6, RBPJ, RCAN1, RCOR3, RDX, RECQL4, RFX3, RHBDF1, RHEB, RHOC, RHOG, RHOQ, RICTOR, RMC1, RNF139, RNF187, RNF19A, RNF34, RNFT2, RNPEPL1, RP9, RPL22, RPL35, RPS19BP1, RRP8, RRP9, RTN4, RTTN, RUMY2, SAP130, SART1, SASS6, SAT1, SCARF2, SCO2, SEPTIN7, SERBP1, SERPINB6, SERPINH1, SFXN2, SGK1, SGMS1, SH3BGRL2, SH3GL1, SH3RF1, SIK1, SIK2, SINHCAF, SIRT1, SIX5, SKI, SKIL, SLBP, SLC19A1, SLC1A5, SLC22A5, SLC25A29, SLC25A3, SLC27A4, SLC2A4, SLC30A4, SLC35F5, SLC3A2, SLC44A1, SLC45A1, SLC4A11, SLC71A2, SLC7A1, SLC9D1, SLIT2, SMAD3, SMAD6, SMARCD1, SMARCD3, SNAI2, SNN, SOCS2, SOCS3, SOD2, SOS1, SOX12, SPA17, SPAG9, SPHK1, SPRED2, SPSB1, SPSB4, SSBP2, SSX2IP, ST3GAL1, STARD4, STAT3, STIM1, STIM2, STK32C, STRN, STX16, SUN1, SURF6, TACC1, TAF3, TAF5, TAF5L, TATDN1, TBC1D10B, TBC1D4, TBP, TCF12, TCP11L2, TEDC1, TEF, TENT4A, TENT5C, TIMM22, TIPE1, TLCD3A, TMED2, TMEM120A, TMEM245, TMOD3, TNFAIP8, TNFRSF10B, TNKS, TOR2A, TPBG, TPD52, TPM2, TPRA1, TRA2A, TRAFD1, TRAPPC8, TRIB1, TRIB3, TRIM27, TRPM7, TSGA10, TSPAN14, TST, TUBA1C, TUBGCP6, TULP3, TUT7, TWSG1, TXN, TXN2, TXNDC17, UBAC1, UBAP2L, UBE4B, UBR5, UGDH, USE1, USP1, USP12, USP22, USP25, USP30, USP32, VAPA, VPS26A, VPS26C, VPS4A, WDFY2, WIZ, WNT9A, WTAP, XPO1, YAP1, YWHAH, YWHAZ, ZBTB10, ZBTB11, ZBTB22, ZBTB5, ZC3H12A, ZDHHC17, ZDHHC2, ZFP36L2, ZFTRAF1, ZMPSTE24, ZMYM3, ZNF212, ZNF276, ZNF3, ZNF367, ZNF438, ZNF451, ZNF639, ZNF655, ZNF703, ZNF768, ZNRF3, ZSWIM6, ZSWIM7, ZYX
